Gene lists read by software from the paper's tables and supplementary files (Rummagene). Names were converted to human gene symbols, whatever the organism studied; row order is not kept.

Genes (14): CCND1 EGFR GATA2 GDPD1 GPR101 MECOM MEF2C MNX1 MYB QKI RBMX SHH TFAP2A YPEL2
Column: MCO2-4-e326.pdf-7-Unnamed_0

Genes (5): DDX60L LIPC MYCN NPPA NPPB
Column: MCO2-4-e326.pdf-8-Unnamed_0

Paper: PMC10329473
